Gene lists read by software from the paper's tables and supplementary files (Rummagene). Names were converted to human gene symbols, whatever the organism studied; row order is not kept.

Genes (221): PDCD2 ENAH TSPAN18 UBN1 NHERF2 CCDC61 HHIP TM4SF18 CDC34 TFF3 OIT3 THBS4 RAB31 METRN ELK3 TSR3 CAV1 TNS3 SSTR2 NR2F1 IFI16 LIN28B CENPV SP5 WASF3 ZNF414 MYCT1 PIGX NRIP1 GZMK CRHBP LGR5 SSBP4 HMGA2 FOXA1 GLRX5 NPNT SNX18 PIM3 NRP2 PSIP1 COL4A1 TAF10 GRAMD1A TP53I11 SRGAP2C ZNF827 CD93 PRXL2C CRIP2 PDCD7 BMP7 CITED2 IGFBP7 CCNE1 CCZ1B STARD6 ZNF771 NENF SPRING1 ARK2C DEXI FGF23 SLC22A31 CDH5 ADAMTS6 KCNK6 MTHFD1L YBX3 UACA PCSK1N CXCL14 NPDC1 KDR HAND2 MDFI ARMC10 OAF COL4A2 IGFBP4 USP27X NPW PGP FEZ1 HRAS SKIDA1 RBAK-RBAKDN ALYREF MAP1B PPP1R14B IGDCC3 PTN NES HAPLN1 TUSC1 RSPO3 RAMP2 BAHD1 MRC1 NICOL1 NFIB AKAP12 GLTP SVIL RELN RHOBTB1 GPHA2 RASAL2 FRAS1 ECI1 RUFY3 DAB2 TRIOBP TXNIP RALGAPA2 COTL1 TEK CHSY1 LYL1 AP1S2 TFPI2 CTNNBIP1 LDB2 ANK3 PCDH17 BLOC1S4 MYO10 RAC1 F2R ACKR5 DPYSL2 ASAP2 NR2F2 NCK2 SLC25A33 TM4SF1 GIMAP4 EDNRA NTAN1 MEF2C LYVE1 PDE4B SMAD7 LGALS3 TFF2 ROCK2 ENC1 CEBPB ITGA9 PSTPIP1 TGFBR3 YWHAH TLNRD1 PPP1R35 BMPR2 MYO7A PNPT1 PTMS PDGFRB RUNX1T1 CDKN1C SOCS1 MAP4K4 ZNF503 APLNR RASSF3 SRM CCDC3 SPINK1 WWTR1 ENDOG KLHL23 CRIM1 LRRC1 C8orf82 SMAD6 TRIM6 PKIB SKIL FAM50A AVP TMEM52B MXD4 LITAF ETS1 CLEC1B THAP11 SAC3D1 DSEL LIFR FNDC4 BRI3 TYROBP FXYD6 IGFBP3 FRK ZNF787 SFRP1 AVEN DZIP1 ABHD12B FLT1 VWA1 SCAMP5 EHD3 BPIFB2 HIC1 CHCHD10 CLDN5 MID1 RMI2 CIB2 PHACTR2 STXBP4 GATA4 EID2 GTPBP6 BAMBI MPND TPGS1 RAI1
Column: EMS151900-supplement-Figure_1_Source_Data.xlsx-Hepatocyte_pairwise_DEG-Unnamed_12

Genes (124): CFH FOSB NFE2 AZU1 FERMT3 ACTRT3 SPTA1 PLGLB2 IGLL1 CFI SGIP1 TSPAN32 GNA15 PRTN3 TCEAL5 SPP2 RGS2 CD9 BEST1 CNRIP1 NFKBIZ GADD45B ERICH5 IL40 SLC51A GFI1B DUSP4 CMTM5 FAM178B PPP2R2B CXCL3 PNMT PPP1R15A GLS2 BTG2 IER2 LBP TSC22D3 ACOT12 MBL2 PON3 FGL1 PRG4 ITGA4 BAAT PTPN7 CD69 ITGA2B GATA1 FETUB ASPG UGT2B10 IRF1 GADD45G CTH NR4A1 SLC22A25 LEPR CXCL2 LPA CYP4F12 CISH MATK S100A8 MYB FOS ATF3 SOCS2 CYP3A7-CYP3A51P KEL PF4 SHMT1 AFM CRYM MPO ELF3 AZGP1 CYP4A11 APOF F13B SLC3A1 GATA2 SLC17A1 ABCA6 NRGN G6PC1 KLF2 LAT ITGB2 HSPA6 SPN THBS1 CSRNP1 SRGN PLGLB1 GPLD1 HLA-DRA CDHR5 CFHR1 SLC17A4 PRSS57 LAPTM5 ALX1 JUNB CYTL1 ALOX15B SLCO1B1 EGR1 KLKB1 SAA4 GP9 HAMP DNAJA4 ICAM4 DPP7 SMPDL3A PPBP LGI4 CYP4A22 KCNH2 GATD3 PLEK S100A4 PON1
Column: EMS151900-supplement-Figure_1_Source_Data.xlsx-Hepatocyte_pairwise_DEG-Unnamed_18

Genes (359): ATF3 RNF26 BIN1 VIM ACAP3 UBE2S TMEM203 SOAT2 DAB2 TFF2 XKR8 YAE1 HPCAL1 BGN DEPP1 CDK16 RASGRP2 GATD3 CDCA7 CENPN ANAPC2 FAM53C IRF1 S100A11 RNPEP DCN IER5 SAE1 SLC51B CHPF2 PHF19 KNSTRN CORO2A HMOX1 CREG1 ARL4D CMTM8 ABHD12 CXCL12 SLBP MYL9 SLC22A31 NUP37 AP1B1 SREBF1 SOX4 RGS3 MIB2 FAAP100 ITGA2B MAPK3 NAT8 TMEM129 UNK SPON2 PEX3 CLEC1B CLTB TNIP2 NIF3L1 TUBA1A NMRAL1 NCAPH2 PEX10 ING2 SSTR2 PBX3 SMAGP CYB561D2 PPP1R1A FSCN1 NQO1 BAMBI RPUSD1 LYVE1 TTC32 PDLIM7 CARS1 DHRS13 ITGB2 TRADD STXBP6 PFKM H2BC9 TMUB1 ERI3 ATP5F1D CYB561A3 S100A9 CCN2 PTN ASNS TNS3 CCR6 PCBP4 TSR3 POLL PCOLCE2 SFRP1 FYN GADD45G NENF SCG5 FERMT3 ECHDC3 SDF4 IL17RE SPARC ACOT4 LMO4 RPL39L GPHA2 EMP2 CHAF1A LY6E ORC6 LYPLAL1 DEGS1 ACSF3 EVA1B COQ2 EGR1 PGAM2 TYMS GMDS IER2 GBA1 SPC24 RELN PBK FCER1G ATAD3A OIT3 H2AX FKBP10 PSTPIP1 AGPAT1 FOCAD MMP24OS NRBP2 LYZ ECM1 KRT10 DNAJC1 CLCN4 GLTPD2 TNNC1 SCRN2 ZSCAN2 CAVIN2 AKR1B1 FAM110A SNAI2 TMEM98 NPW PPIF BOP1 UNC119 FLYWCH2 C1orf210 PSPH STARD6 NECAB3 AMN TFF3 PPT1 RDH16 CPSF4 PRDM6 SLC25A33 LMNB1 CLEC11A COL3A1 HSPA6 FAM3B SPATC1L SH2D3A FOSB RILP CENPV RAD51AP1 NICOL1 SUSD3 MYLIP TSPAN18 PLEKHG3 PLGRKT SOCS3 P3H4 ZNF580 MACROD1 MALL EXOC3L4 WFIKKN1 OLFML3 PNMA6A SCPEP1 FBLN1 POLR3H NDN AURKB FOXJ1 USP18 YBEY RABGGTA TMEM222 MARCHF1 DHRS11 CHCHD10 H1-10 MXD4 TSPAN13 RDH5 TWF2 CNN2 MYO1G KIF20B SLC12A9 RASSF4 RDH14 BRAT1 NAGPA PGP NUDT8 CCL2 COLEC11 NMT2 ZNF76 NSMCE3 SPTA1 TSPAN17 RRP36 CMTM7 BRD9 GPX8 TACC3 HS6ST2 PUDP MATN2 CXCL2 LGALS3 TRMT61B PCSK1N TRAPPC12 C1orf56 USB1 FAM174C TMEM187 NMB ATP6V0E2 IGFBP6 COQ3 CHST13 WDR81 FOLR1 HACL1 PIR TROAP SHARPIN SSBP3 BMP4 ELOVL4 TYSND1 RCC1L ID3 AGTRAP CPSF3 MFGE8 SPINK1 PPP1R15A SLC5A6 MIF4GD MINK1 RFC3 HMGB3 FPGS COTL1 SMPD4 RHBG GNMT CPXM1 RHOB CAVIN3 STIM1 TMED6 PAK4 SMYD3 JMJD8 PDSS1 HEXIM2 CTNNBIP1 LAPTM4B CDKN3 LITAF RUSC1 DOLK PYCR1 CCNB2 IFNGR2 EFHD1 SYTL1 BCAT1 TOMM40 PYCARD CRHBP IGFBP7 CTSF MARCHF2 C17orf58 GAA SELENOM SPAG5 ADM C12orf75 LTBP3 DOLPP1 ITGB1BP1 MAFB DTD1 BAG3 CPVL HES6 FABP3 KCNE5 EBPL COL6A2 HMBOX1 RNF145 NUF2 ANTKMT MXD3 GP9 COL1A1 TUBB2A PEX7 GFRA3 TMEM39B C1QTNF4 THBS1 NCOR2 NRGN KLF2 PACSIN3 ALKBH3 SLC26A3 GAL COL1A2 PKM CLDN5 SPHK2 REP15 HDHD5 DONSON KRT19 APIP THEM6 HSDL1 CBLC PTGDR2
Column: EMS151900-supplement-Figure_1_Source_Data.xlsx-Hepatocyte_pairwise_DEG-Unnamed_24

Genes (55): SLCO1B1 DDX3Y ADIRF FRRS1 EIF1AY GREM2 SLC22A25 CYP51A1 TNNI2 NEDD9 AZGP1 CMYA5 S100A14 CTH PPP1R3B SEPHS2 CFHR4 HAO1 PSD3 GYS2 RNF19A MYO1E RAPH1 LGI4 UTY NFIC IL1RN PRG4 UGT2B7 ABCA6 MBNL2 CFHR2 UGT2A3 ANGPTL8 NRG1 H1-3 F9 SERPINE1 ENO3 PPARGC1A ABCB11 H1-4 CFH SGK2 USP9Y AFM GRK5 KCNT2 RPS4Y1 SLC6A1 RNF152 CPT1A G6PC1 RAB3B PON1
Column: EMS151900-supplement-Figure_1_Source_Data.xlsx-Hepatocyte_pairwise_DEG-Unnamed_30

Genes (193): CSTA NTHL1 SEPTIN4 CYP2C8 OGDHL TAT UGT3A1 PHLDA1 CCDC57 HP ESRRA MGLL CCN1 TMPRSS2 NAT2 VNN1 BST2 AVPR1A PLA2G2A SPINK1 RETREG1 CFHR5 CES2 SAA2 SHD HSD17B6 UGT2B7 GPX2 SDS SLC28A1 APOF C1R ABCC3 ABHD2 ALPL KCND3 HOMER2 NFIB CYP3A4 CYP2B6 UGT1A1 LIPG CHI3L1 CCDC71L AQP9 METRN APOL1 RDH16 AKR1B10 CYP1A2 GPR153 LPIN3 NNMT LBP CDA SRD5A1 PLAAT4 SELENOO SEC14L2 ADGRA3 MME SERPINA3 F9 GADD45G G0S2 CHRDL2 CD81 PDK4 CAV2 HSD17B13 HLA-F TYMP CYP2E1 SLC10A1 IRF6 C6 MFSD2A DEFB1 CYP4F11 CYP2A6 MFAP3L KDM8 UPB1 SLC1A1 GNMT SAMD5 CYP2C18 CYP4F2 C9 ATOH8 ASB13 AZGP1 FKBP5 AKR7A3 DAO MT-ATP8 C4BPA CYP2A7 MYLK TPGS1 ACSM2A NENF CRP HSD11B1 KLF9 MAT1A CHCHD10 SAA1 ABRACL C8G ADCY1 ESR1 GDA C1S ECHDC3 SYNPO SLPI TTC36 AOX1 ABLIM3 APOL2 ADH1C FNDC4 ABCB4 GCKR APOL6 RORC CITED4 CFHR3 NHERF2 TSKU CDKN1A HPGD AR SULT1B1 HAO2 CHRNA4 IGF1 CYP8B1 CXCL2 GNE FMO3 ACSM5 GPT THRSP RTP3 NUDT8 GLYAT TRPM8 DEPP1 HTRA1 MOGAT2 GHR APCS LRG1 CUX2 CEBPB UGT2B15 PPP1R1A CCL16 BCO2 ADH1B SLC41A2 LGALS4 FITM1 CES1 LGALS1 CES3 SLC46A3 ADH4 LY6E SAA4 SLC22A1 CYP2C9 AKR1C4 GBP1 ANO1 RHOB NFIA GRB14 ENDOG CPEB3 TBC1D2B IFITM2 LITAF CYP2D6 ABCC9 FCF1 ACACB PIGR MAN1C1 APOA5 CNDP1
Column: EMS151900-supplement-Figure_1_Source_Data.xlsx-Hepatocyte_pairwise_DEG-Unnamed_42

Genes (98): RPS19 RPS27 RPL23A RPL35 RPS15A FABP5 RPL27 FST TIMM8B RPL37A RPL7 GPC3 RPL27A S100A13 APOB SEC61G RPS4X RPS13 TMEM141 RPS15 UQCR11 SRSF9 HINT1 RPS28 TCEAL8 DBI GAMT RPS14 GLRX5 RPL13 MGST2 UBL5 UQCR10 APOA2 MZT2B ASGR1 TBCA OSTC BEX3 AFP RPL35A ATP5MJ RPL10 IGF2 ROMO1 ATP5MF ATP5MK RPS18 KDELR2 BEX1 SEC61B COX7A2 SLIRP RPL41 SERPINA1 TMEM256 RPS2 NPW ATP5ME NDUFV3 RPL34 RPL15 BRI3 SPINK1 RPS29 UQCRQ ATP5MC1 TIMM10 GCSH RPL22L1 TIMM13 RPL26 RPS26 NDUFA11 OST4 RPS6 SRM IGFBP2 TMEM258 NOP10 RPL39 RPL36 EIF2S2 APOC1 ATOX1 PFN1 RPL18A POLR2L LAPTM4B PEG10 POMP RPL21 RPL32 EIF5A RPL6 RPL36A RPL12 DUSP9
Column: EMS151900-supplement-Figure_2_Source_Data.xlsx-Chol_stage-specific_DEG-Global_stage-specific_DEG_analyses

Genes (97): F10 TM4SF5 MT1E HJV GSTA2 MT-ND4L MSMO1 AMBP GSTA1 APOA2 SERPINF2 UGT2B4 ITIH2 VTN H2AJ MT-ND3 MT1G MT1X DPYS MT-ND4 MT2A FGB IGFBP1 EPHX1 MGMT ANG APOC2 SERPIND1 MT-ND2 GC SULT2A1 KNG1 SERPINA4 SCD DLK1 ITIH1 MT-CYB RBP4 ADH1A TTR ECH1 APOM SERPINA7 ACAA1 ASGR2 ALDOB C2 PLG MT1H SERPINC1 MT-ND5 A1BG SORD F2 SLC39A5 ADH4 ALB DHCR24 GSN MT1HL1 RARRES2 TFR2 MT-CO3 TPT1 MT-ATP6 CPS1 GPX3 APOC3 APOE LCAT SERPINF1 ASS1 HPX AHSG DONSON PRAP1 EBP BHMT RBP2 MT1F FABP1 HRG A2M MT-CO1 AFP TMEM176A SOAT2 MT1M MT-ND1 APOA1 ANGPTL3 PHYH LIPC APOH FGG TMEM176B IGF2
Column: EMS151900-supplement-Figure_2_Source_Data.xlsx-Chol_stage-specific_DEG-Unnamed_5

Genes (95): PLGLB2 MFAP2 DHRS7 HSPA1B CD24 KLF6 MAP1LC3A SLCO1B3 SNAP25 SOCS2 SULT1C4 ISYNA1 UBD TM4SF4 DDAH2 SLCO1B1 FAM178B HABP2 DNAJB1 DPP4 FOS MBNL2 IGFALS MPO CAPG GC STAT1 SPHK1 TUBB BLVRB CSPP1 VIM UGT2B15 ALB ANXA13 SERPING1 UGT2A3 PON1 ARID5B HSPA1A FGL1 GCA MXRA8 PPDPF LAMP2 PRG4 TGFBI CLDN6 FXYD1 SLC44A3 GADD45B CDH6 AGPAT2 TAGLN2 SPP2 HIF3A NEDD9 S100A14 DCDC2 TSPAN12 PLEKHB1 PLD3 JUNB SOX4 GATA1 ELOVL2 GAL3ST1 PRSS35 BTG2 AMBP CIRBP JUN SGIP1 PLGLB1 AFM UBC DDX39B LOXL4 S100A4 CFI CLU TNFRSF12A LEPR EIF4A2 ERICH5 PF4 IL32 CFH ZBTB20 BCAM BAAT KLKB1 SCGN H1-4 TTYH1
Column: EMS151900-supplement-Figure_2_Source_Data.xlsx-Chol_stage-specific_DEG-Unnamed_10

Genes (97): EGR1 SAA1 ABCC3 ARL4C CHST4 CCN1 SEMA3E FOS SPINT1 CXCL8 ELF3 DEFB1 ARRDC2 SLC17A4 KLF6 BICDL2 MMP14 ANKRD36C UGT2A3 WFDC2 KRT7 ITGA3 CLDN10 PIGR ZBTB20 CD24 GPX2 BACE2 SPP1 JUNB NFIB MMP7 SLC4A4 SEL1L3 ATP1B1 HLA-B TNFAIP2 HOMER2 NFKBIZ ANXA4 SLPI CDKN1A CYP3A5 CLIC6 IL32 EHF SORBS2 CXCL1 SLC12A2 TMC5 C3 CXCL6 LCN2 SFRP5 AGRN PMEPA1 CCL28 IER3 JUN CLDN7 AQP1 CAV2 SLCO3A1 LGALS4 BICC1 SOX9 APP FOSB ST14 ABCB1 CLDN3 PDZK1IP1 PDGFD HIP1R KLF5 CFTR APCS BIRC3 VSIG2 TSPO CRP PPP1R15A SYNE2 TACSTD2 HSPA1B NFIC CXCL2 DUSP1 RPS4Y1 S100A6 TESC ALKAL2 ANXA3 PKHD1 CLDN4 ITGB8 PLPP2
Column: EMS151900-supplement-Figure_2_Source_Data.xlsx-Chol_stage-specific_DEG-Unnamed_15

Genes (53): TMC4 KLF2 BAIAP2L2 CRYBB2 FRAT2 CCZ1 MYCN METRN MAP2K2 FBXL6 SGIP1 TRIM61 BEX5 MROH8 FRMD1 SRARP CDK2AP1 NME2 ALOX5AP NPTX2 ATP8A2 SPRY1 LFNG FRAT1 FCF1 TRNP1 PRSS2 UCHL1 SLC6A19 TNNI2 NHERF2 BASP1 PHLDB3 FABP2 CITED4 S100A9 OLFM2 S100P SOX18 KRT23 BOLA2B SPTY2D1 RDH12 F8A1 HAMP ZNF124 PGC HTRA3 CTU1 XRRA1 SPINK4 UGT2B7 TIMM10
Column: EMS151900-supplement-Figure_2_Source_Data.xlsx-Chol_pairwise_DEG-Local_pairwise_DEG_analyses

Genes (110): KLKB1 PRAP1 C1R ICAM4 RHBG PHYHD1 DUSP1 NFE2 HGFAC TANGO2 FMO5 MLLT3 GLS2 DONSON BHLHE40 SLC51A SLC6A12 ASPG SLC2A1 PRDM6 GSTT2B LARGE2 PPBP HSPA1B ANK1 PHKG1 SERPINI1 UCP2 LYL1 PCK1 UGT2B10 GYPE TAL1 SPTA1 PIM1 SLC25A37 G6PC1 DNAJA4 RFESD ECHDC3 APOA4 PPP1R15A ERMAP HSPA6 ADD2 SIRAL2 ACSL5 SLCO1B1 BBOX1 ENPP7 ACVR2B TRIM8 GATA1 FECH MT1HL1 CCND3 KCNJ8 FAM178B BTG2 SLC38A5 PF4 TFRC HSPA1A CETP CFI NR1I3 CLEC4M PYROXD2 GSTA2 S100A4 GFI1B EPOR RGCC C3 LXN CNRIP1 FMO1 HK1 TUBB6 MT1B CFB UROC1 CAPG CYP4F12 FETUB SLCO1B3 FBXO2 MYL9 ACOT1 FOS NPNT CDHR5 ZFP36 IL32 ADH4 GC SLC22A7 BHMT CYP4A11 BAAT GABRE BEST1 LPA TCP10L SLC1A2 KCNH2 CYP3A7-CYP3A51P DIO1 LECT2 GSTA1
Column: EMS151900-supplement-Figure_2_Source_Data.xlsx-Chol_pairwise_DEG-Unnamed_6

Genes (923): GCSH REPIN1 PANK1 GMPPB THOP1 MED8 C1orf210 RCN2 CP DHRS1 ACSF2 FUOM PPP2R5C TST NSDHL TMEM203 ERP27 BRD7 DDB1 NR2F6 IGF2BP1 ENC1 C8orf82 TNNC1 NDUFA7 OXT TRIM24 SNAP23 GNB2 ACACA SLC25A42 HSD17B7 SFRP1 AKAP1 AGPAT1 SOAT2 CLPTM1L LDHA MPP1 ITPR2 ATP7B ODC1 KCTD20 HADH SHC1 SLC30A1 EPO AMN VPS37A NAT8 UBE2J1 TCAF1 EBP FTCD FOXA3 CINP VWA1 SLC39A5 ZDHHC9 AKR7A2 IREB2 TYMS DDC NET1 RGS10 ANKRD39 PRADC1 AACS CSF3R POLR3K PEX13 C8A GPHA2 CENPV AK1 GFER C17orf58 EXOSC6 TMEM248 GPD1 NUDT22 ALDH4A1 MAGT1 ZMAT5 STT3A CTBP1 CCR6 LGALS2 RHBG ANTXR2 LPIN1 NEK6 MSN SLC35D1 CYB5B IARS1 PNPLA4 FKBP10 PPP2CB PCGF5 MARCKS MAT2B HMGA2 ZNF652 SMUG1 DONSON POU2AF2 KHDRBS1 GNAI2 CCDC85B RBP5 DNAJC1 LAMP1 CD81 HIBADH HP GCDH SLC67A1 EMC9 TSR3 GPX8 C2orf72 ABHD14A TIMM10B ACO1 NCOA4 C1S DENND5B SDHAF2 PSMD10 CHCHD7 CAPZA1 SLC13A5 HSD17B12 DEXI DMAC2 KDELR2 MAPK1 ST3GAL1 GFPT1 PRPSAP2 TIMM23 CLUH GCAT STARD4 ATPAF1 IRS1 YWHAH GTPBP6 SUOX CERS6 ATP2A2 GNG11 ROCK2 CCDC167 SULT1E1 LRRC1 DENND10 KPNA6 GSTA4 PXMP2 ZFX NEU4 DPYS COPG1 TAF10 COTL1 STARD7 KIF1C DDI2 AKT1S1 JPT1 FABP5 ABCC6 NOP16 ARID1A CCL20 EXOC3L4 TMEM192 WDR81 CYP19A1 TMT1A RBP2 DNAJC3 DECR2 CMPK1 ABCA1 OSBP HS2ST1 SLCO2B1 PEG3 APOC3 NPC1 DCXR PDPK1 FADS1 FASN VPS26B ARID3A DUSP6 ACSM2B FBXW5 AGXT2 KRT6C ATP5F1D PSTPIP1 PDE3B RRBP1 VCF1 TIMM50 H2AX COPA SLBP ANXA6 CYP27A1 FST SRSF9 HMGCS1 SMPD1 CCNC UCHL3 TMEM243 ADH6 LAPTM4B XPOT PCK2 CTNNBIP1 MPI TFDP1 NR1H3 STYX GLYCTK SDF2L1 PNPO RMDN1 GSR GNPNAT1 FXN GGCX NQO1 GCLM HTT SSBP3 FAM174C PLAAT3 TLCD1 AK6 SLC2A4RG GSE1 TRAF4 CTNNB1 ONECUT2 TUBG1 BOLA3 ETFRF1 TIPE1 AGFG2 SIGMAR1 PYCR1 BID TARBP2 MSMO1 GALM COG1 IGSF1 SLC2A8 SRP19 AMFR ITGA1 CRAT FSAF1 SRD5A3 SMLR1 GLRX5 PRODH2 NTMT1 H1-10 INSIG1 AQP11 EPHX1 CNOT9 ASPDH EHHADH IMPA2 STARD6 SCARA3 ABCE1 AMDHD1 DUSP23 C11orf24 ACSL4 SPCS3 TDO2 CA5A BPHL CLEC1B GPS1 MAP3K11 TBX3 IFNGR2 NCLN SLC38A3 MBD3 GANAB FKBP11 RNF126 LSM10 PGM1 MARCHF1 CPN2 WIPI2 MRPL41 SERPINA6 CISD1 TMEM11 MMAB SLC35D2 MT1B DGAT2 NPW DDAH1 DHFR TMEM53 DMD SULT2A1 QPRT PABPC4 DUS1L TMEM245 MAN1A1 CHPT1 PGM3 CPS1 STARD3NL GLRX IDH1 CMTM7 TACO1 FABP1 TMUB1 CD14 PEMT CYP4F3 UAP1 SLC25A18 CS TOMM40 VSNL1 MPDZ ZDHHC16 COA6 H2BC9 CPPED1 NT5E TP53I13 ELP5 MRPS27 USP18 FASTKD4 TSPAN13 EEF1E1 SCAMP3 SLC16A1 PTGES2 NFU1 MRM2 PSIP1 RAB32 HAL SLC25A33 SNX17 ATP2B2 YIF1B FMO1 COQ2 PSAT1 SLC26A3 ZDHHC20 CNIH4 CDC34 SEC13 LRRC75B POLE4 ICAM3 SKIC2 ZNF275 FKBP1B MRPS15 FBLN1 PCTP SLC39A4 TMEM97 STUB1 PCYT2 AVP GGCT SH3TC1 NR2F1 NT5C3B ASL DCDC1 CMTM8 MAPK14 KDELR3 SREBF2 EPN1 CMAS SLC23A1 RAB5IF ORM1 NR1H4 GCHFR FAM50A PDXK ALG3 RPS6KA3 ITIH1 IDI1 AKR1C2 SLC20A1 PLXNB1 SRM FDFT1 PBLD AK4 MIX23 SLC44A1 ACOX2 SLC25A10 OAF NUDT16 RRM2 PEG10 OCEL1 SMYD3 NDN GSPT1 IL17RE HSD17B4 EIF3B STT3B SULT1A2 GNAQ HMGN5 MRPL37 CRLS1 ENDOG CXCL12 TM4SF5 TAF9 STAT2 ACMSD LSS YBX1 DGAT1 CGNL1 SNTB1 ASPSCR1 GSTA2 ACP2 PECR ISCA2 ATF7IP2 SMCO4 ARID5A TPRG1L BPIFB2 ALDH18A1 KEAP1 SLC39A11 TARS1 TCEA3 SORL1 HSD17B14 SLC2A2 SERPINA10 TMEM41B SCD COL5A2 NFS1 IQSEC1 FDX1 MT1M CTSF PSMD14 GALK1 GRPEL1 ISOC1 SLC17A2 DAP SSTR2 CEBPB YARS1 NANS EBPL CHCHD10 HYI GAMT SLC47A1 RDH10 PGP MASP2 NT5DC2 SCG5 SPON2 UGDH GOT2 STRN3 MSRA SLC1A4 PPIF ERGIC1 HYAL1 ANTKMT COASY CHST13 PTPRN2 PTOV1 IKBIP SLC22A31 ASS1 FDPS IL6R QDPR FADS2 UBE2M DHCR7 NUDT8 KRT10 RPL39L SS18L2 AP1M1 CRELD2 AGPAT3 LSM6 UBE2G2 DPM2 ARF6 REEP6 C1QBP SLC9B2 TTC38 ZNF106 LRRC28 MALL PLPPR1 MAN1A2 ALKBH5 C9orf40 TENM1 COX11 GOLGA3 TSPAN18 PDIA4 ACBD3 SLC25A20 CALU MCCC2 PPIL1 FOXN3 SIAH2 B4GALT1 ALDH1L1 SCML1 KIF22 LRP1 TMEM82 MSRB1 SC5D DUSP9 TMEM176A ZG16 TYW3 PDCD2 SDHAF3 SLC25A13 DNAJC25 ADH1A ETNK2 LYRM1 DCPH1 KPNA2 UBE2F AFG3L2 HS3ST3B1 ETHE1 SNX7 CTNNAL1 SEC24D PSPH UBN1 B4GALT2 SND1 BRI3 CLTC AFMID BRD4 HAAO SLC27A2 GMPPA EDEM3 ARHGAP35 GUCD1 CPVL C15orf61 ALDH5A1 CREG1 NQO2 CDK1 PCYOX1 WDR82 ORAI3 ADH4 RAC1 COPRS PAQR9 BAMBI SURF4 DHCR24 MVK FAM120A PTTG1 MVD TRAF7 ISOC2 DHTKD1 WFS1 TSLIG1 MRPL11 LRRC47 IGFBP3 PDLIM5 HMGCR MAP3K13 ITGAE B4GALT7 PLIN3 TIMP3 DDIT4 RAP2C PLPBP GALE EXOSC3 P3H4 COL2A1 PURA THBS4 WWP1 RDH14 CTTN PTMS UBE2S CCNY SRPRB OTC CREB3L2 GPX3 SEC23A SHMT2 TOP2A UQCC3 ASGR1 BRI3BP TTC3 LONP1 HOMER1 TRIM71 ABHD14B CEBPD KLC4 MT1HL1 TRIOBP ALDOC HRG ALG2 ACSL3 PFKM SFXN2 ARMC10 CEBPA HDLBP CD302 MLXIPL CDO1 SLC33A2 YBX3 GSTA1 OIT3 SCAP JAML PPARA WNK1 TIMM17A POP7 YIF1A TMEM165 ELOVL6 EIF4EBP1 POLR3H BGN SLC66A2 TMT1B WTAP PCSK6 MIEF1 ACLY AMT PCLAF STRADB SDF4 RAI14 SAC3D1 EMC8 MTTP AP2A1 CKAP4 MAP4K4 SNRPA1 TXNL4A DCAF11 FARSB SPTLC3 SARDH CD4 EDEM1 SLC39A14 SLCO4C1 SULT1C2 AGMAT WDR77 CENPN C1orf115 NUAK1 RBM26 UBE2R2 MIMS2 LCAT TDP2 STEAP2 SLC25A1 C1orf122 AKT2 SOWAHC HEBP2 LACTB2 IGFBP4 DAZAP1 CRHBP GCGR CITED2 PPP1R1A EPHX2 SDC1 ALDH8A1 GLT8D1 PHAF1 DNAJB9 HGSNAT GLTPD2 MID1IP1 SPARC GRSF1 FIGN UROS CPT2 ATP1B3 TM9SF3 UBFD1 ALDH6A1 DNAJA3 CDK2AP2 SORBS3 DNAJC21 CENPW GFRA3 ARL2BP PCOLCE2 PHYHD1 GOLT1A GLUD1 PPP1R14B PARP1 MAN2A1 FLOT2 GLDC TNFSF12 ABCD3 SPINK1 ELOVL4 CPN1 PDXDC1 MCUR1 SLC27A5 TSPYL1 SET DEF8 ARMCX3 SLC25A47 CCDC69 TMPRSS6 ACSM2A ELAVL1 NR2F2 PYGL FASTK TFF2 PANK2 IGFBP1 SEC61A1 BCAT1 SLC31A1 TOM1 DIO1 PPP6R2 PDLIM2 NDRG2 LAP3 SLC16A10 CD7 ACSS3 NENF MRPL12 ROBO1 MAL2 CD68 HNF4A CNOT1 SLC38A1 SLC22A9 APOC2 BLOC1S4 LRP3 SSU72 ACSS2 CREB3L3 FAM8A1 MAT1A FAH AK3 SERPINI1 MAP2K2 APOM MCFD2 SREBF1 MT1A PLOD1 PCSK9 TPGS1 PSMG1 PCOLCE CA12 ARCN1 CDK16 NID1 ECI1 UBXN8 TIMM8A CSTB MXD4 CERS4 HOGA1 CIDEB LDLRAD4 TYROBP RNF170 DPH3 MRPL23 PROS1 ACAT2 CLTB TMEM120A PXMP4 IFT27 PLTP AKR1C3 SQLE IMP4 COPS4 FAM3B CXCL14 PPIL3 KNG1 SERPINA7 SMARCD2 SNORC SHBG SEC24A GPAM KHK CDKN1C NADK SNRNP25 SH3GL1 ANGPTL8 ADK PC HJV RXRA SLC17A9 C4BPB RHEB CWC27 ESPN USP7 VWCE CCDC34 TMEM150A PROZ CMTM6 POLD2 ORM2 C1orf50 PTEN TPP1 BCL7C SEMA4G RALBP1 NADK2 DESI1 ETV5 YIPF2 GZMK DPM1
Column: EMS151900-supplement-Figure_2_Source_Data.xlsx-Chol_pairwise_DEG-Unnamed_12

Genes (83): ONECUT1 GADD45B GCA PLGLB1 KLF6 SPP1 SPHK1 CCN1 AFM PDGFD ATF3 SFRP5 FAM178B PRG4 ANXA4 PKHD1 ERICH5 MFAP2 LAMA5 FILIP1L SGIP1 SLC12A2 MAP1LC3A SULT1C4 SOX9 JUN PON1 FOSB CPM SNAP25 SCGN TESC UGT2A3 BTG2 GLIS3 CAV2 JUNB SLC44A3 UBD ANXA3 CDH6 FAM171A1 EGR1 TSPAN12 CYP3A5 ZBTB20 RND3 TNFRSF12A CSPP1 IL32 CLDN6 VIM ELF3 IGFALS FOS IER2 SLC17A4 BICC1 UGT2B15 CFH SPINT1 NEDD9 ISYNA1 RPS4Y1 MXRA8 YPEL2 SOX4 ARID5B SYNE2 ANXA13 PRSS23 BAAT PLEKHB1 MBNL2 ELOVL2 S100A14 CD24 PPP1R15A STAT1 IER3 PLSCR4 LOXL4 TTYH1
Column: EMS151900-supplement-Figure_2_Source_Data.xlsx-Chol_pairwise_DEG-Unnamed_18

Genes (1438): FAH CSNK2B RPL21 SDHB GTF2A2 CHMP2B PQBP1 TSG101 NCOA4 RAMAC ACADSB SELENOH POLR3GL C5orf15 ATP5F1C TRUB2 CD164 CCT5 FUOM PRCP SDF2 PNMA3 MRPS12 CLCN5 TMEM258 COX7A2 NIT2 SCP2 DNAJC12 SMIM26 FAM32A MZT2B SMLR1 VPS28 CNOT7 DGAT2 PSMB5 APRT HOOK1 BANF1 ST13 COPB2 HNRNPA1 SNX5 TOMM20 MRPL43 SMARCE1 IMPDH2 IDH2 RNASEH2C ARHGDIB ATP5PO P2RX4 MRPL50 NDUFB11 PSMD8 PDIA6 TMED9 LSM7 EIF4E TLCD4 CLU GSTM4 ZC3H15 TTYH1 ARF4 TIMCC MRPS18B LAGE3 TIMM10 NDUFAF3 ZNF581 RAMP1 MRPL48 BEX2 ADI1 RPL29 SLCO1B3 MPHOSPH10 RTKN COMMD3 GSTP1 VIM SEC61G MRPL55 RPL35A CACYBP CHCHD2 ATXN10 APOA1 ELOF1 SEC61B ORMDL2 FTCD NUDT9 NDUFB9 FEN1 ZNF593 VPS35 KARS1 TMEM59 PROX1 TMEM18 VMA22 MRPS9 UBE2L3 GNG5 EEF1B2 PCBD1 LSM2 VDAC2 ACAA2 FKBP2 RPS10 RPS17 SERPINA11 TSPAN4 ZFAND6 CMC1 PDE3B MRPL12 FOXA3 AHCY UXT TMEM167A DUSP9 TMEM126B ANAPC10 LAPTM4B TXN MRPS11 ADRM1 RPS6 FXYD1 LAMTOR4 MRPS10 RHBDD2 DNAJC4 PUF60 SUCLG1 PPP2R2A PDIA3 HMGN2 CPN1 ATP6V1F SAR1A SSRP1 PCMT1 PSMB2 ADSL PCCB MPST BEX3 VTI1B EID1 GOT2 PSMD13 CHCHD3 UBE2D3 ARPC1A AMBP ZDHHC4 ZFAND2A SNAPC5 NDUFA6 CPNE1 HSPA9 FIBP DCTN2 CCT7 TM4SF5 GADD45GIP1 CNGA1 UQCRFS1 CIAO2B NACA GABARAPL2 RPS6KB2 LMAN2 DPP4 TMEM14B PEPD RPS9 MRPS16 F12 ELOC ANAPC11 C14orf119 PGLS DRAP1 ITM2C PFDN6 MRPS26 BORCS7 FBP1 RAB1A COX6A1 B4GAT1 RPL11 RFC1 RPUSD4 UBB SF3B6 GAMT CKB COPS8 PFN2 OS9 HPX RPS3A RPLP0 HCFC1R1 NDUFA9 APIP RNF5 COA3 LAMTOR1 MRPS15 LSM5 SERPINA1 ATP5MC2 SNRPG PLIN2 FAAP20 ZDHHC12 PHB1 SGCE COX8A MRPL13 MRPL37 NUDC COPS5 CNRIP1 CUEDC2 TSFM CHST13 ZBED11 PYGL TMEM256 ALDH4A1 MT1M HRG KNG1 PSMA3 CCNB1IP1 RAB34 MORF4L2 MCM7 MCTS1 FZD5 CERS4 DHRS4L2 ETFA NAA50 ITGA1 IER3IP1 IGSF1 ACP1 CCNG1 LETMD1 SCAND1 NDUFS4 BLOC1S1 CAPG CNN3 ABHD14B LRRC61 RPS3 SNRPE SLC25A3 CCT8 PDCD5 EIF3I RER1 SELENOP NOL7 DLC1 TOMM22 SCCPDH MARCKSL1 EFEMP2 NDUFA10 SRI UBE2G1 KGD4 ERICH5 LDOC1 SNTB1 SERPINA4 EIF3E SDHD PRXL2A DHPS OLA1 DBI VTN ARPC3 CWC15 MRPS7 PIH1D1 RAP1A SLC25A6 ELP2 SULT1E1 FNDC3A CCDC167 NME4 ORMDL3 NDUFB4 ACAT2 TMEM220 NDUFB7 MTCH2 NAA38 UFL1 TSTD1 SKIC8 PAQR9 PSMD7 THYN1 TMEM98 POLR2K USO1 UBXN1 PCOLCE2 FIP1L1 HSBP1 RPL19 HDAC2 IDNK SRP72 SMARCB1 DAD1 LSM4 METTL23 MFF TMEM9 NSMCE1 ASGR2 TKT PGRMC1 RTN3 FST ARLN RPL30 PRDX5 RBX1 APOM PFDN4 MAPK1IP1L TIMMDC1 RTL8A CHORDC1 NAXE FAM178B COPS6 DNAJB6 RSL1D1 C1GALT1C1 OAZ2 NDUFA11 RRAGA PEBP1 PRDX6 PTP4A1 SMIM20 POLR2G HGFAC MAPK6 PHYH ATP6AP1 HSPE1 ECH1 MYG1 NOP53 XRCC5 MRFAP1 ITIH2 FBXL15 RPS15A STK16 SSR3 DNAJC8 FGB MAGOH UROS ATOX1 PEG3 AP2S1 MED4 ACAT1 PGD MRPS33 F10 SERPINF1 NDUFA2 CHCHD1 RTF2 MDK DHCR7 FDFT1 GSTA4 UQCR10 ATP6V0E1 BOD1 MRPL34 FKBP3 SUPT16H DCUN1D5 SLX9 MRPS6 SNW1 PSMC1 CLTA TIMM9 TMBIM4 MRPL2 METTL9 APMAP VCAM1 NDUFA5 RHOC COMMD10 TCEA3 GJB1 AURKAIP1 RPL26L1 PYM1 RDX HNRNPA0 ARG1 DNPH1 NR0B2 POLE4 UBA52 SNX2 EMC7 COMMD4 MBNL3 ABCA1 OXA1L CNIH4 PRODH2 SLC25A5 NDUFS7 MT1H DYNLT3 SLC22A9 WDR1 PRDX1 UBE2V2 POLR2H PSMD4 PFKL PTTG1 SRA1 BKGD H2AC6 NIPSNAP1 ID1 PFDN2 DGCR6L HIBCH MDH1 COPS9 SLC12A5 OARD1 LEPROTL1 SPHK1 MTTP SSB PLG RPS20 AFP LBR TRAPPC1 DNAJC19 QDPR DDOST MOB4 PIGP NME1 VAMP5 TMEM60 MANBAL RAN RBM8A GOT1 RPSA NDUFA12 PDCD4 RPL7 CLPP PMF1 SMIM10L1 PSMA1 PSMB1 HADHA CHCHD5 PSMF1 TXNL1 CTSA APOC1 RPN2 RCN1 LTAP1 NPM3 XRCC6 COA8 COPZ1 HMGCL MRPL16 CISD2 SNRPF SEC11C MMADHC HMBS UQCC5 FDPS GET3 CCDC25 ARID3A EIF3M ATP5MC3 CIRSR ADH5 UGDH NUCB2 MRPL14 PPP1CA RPL23A MRPL27 MEA1 GPRC5C MAGED1 TMED5 SNRPD2 MT2A RPUSD3 RPL18 APOH GSTA1 AIFM1 RPS13 RPL5 C2 CNBP ATP6AP2 MT1G RPS4X EML4 SC5D ALDH1A1 PRPF38A STOML2 SMIM1 MAGEF1 COXFA4 TMEM176A RNF114 TRIAP1 ADH6 ATP5F1B DDAH2 POLDIP2 RNF7 TAF11 IMMT MALSU1 HSD17B12 ERP29 ALKBH7 RPS12 S100A13 PPIB PROS1 EIF2S3 FUNDC2 COMMD9 SUGT1 DTYMK SFXN4 TAF12 ANGPTL3 STAU1 RPL22L1 GLRX3 GMNN ECM2 APOA2 NHP2 MOCS2 CFAP20 SMARCA1 MPLKIP GALK1 EXOSC1 GPX7 MGST3 IMP3 PSMA5 NCBP2AS2 BABAM1 HSD17B10 TMEM69 NDUFB5 GOLT1A PSMA4 A1BG MTIF3 SNRPD3 PSMB6 DONSON SSBP1 SNAPIN BCAM OAT ZNRD2 DECR1 CAT JTB PAIP1 COQ5 DDRGK1 LMAN1 SNORC LAMB1 SMDT1 CDC20 HSPA5 SLC44A3 IGF2BP3 HNRNPH3 HSDL2 MGMT FXR1 FADS1 ISCA1 NELFE GSTO1 SRPRB APEX1 PEMT EIF3K SUMO1 ERGIC3 MRPL57 PAIP2 STIP1 LAPTM4A A1CF MRPL47 ARMCX6 AHSG ZNF511 MRPL15 RTL8C TGFBI MYL6B TCAF1 SNRPA RPL26 RPL4 RPL23 RTCB PRDX4 RDH11 CDC123 BET1 FIS1 DGUOK MRPS22 PRDX3 TMEM230 MRPL45 TIMM13 CHID1 TMEM205 PIN1 ATF5 SLC39A5 PPID SNRPD1 DNAJB9 PNP COA4 DLD ARID5B NREP TFR2 MRPL24 FYTTD1 ELP6 AGT AGPAT2 FN1 CREM CCT4 PMM1 SIVA1 MRPL17 TMEM141 TIMM17B HARS1 AADAC PSMB4 IDH3B CYP3A7 CYP2J2 IDI1 SVBP POLR1D GET1 CYC1 SERPINC1 ATP5MJ TMEM160 TUFM TSPAN6 ID3 ZNF22 SAP18 AGTR1 ISOC1 NAA20 TMEM101 PFDN5 H2AC8 QPRT ATP2B1 MRPL11 NINJ1 CCDC28B MYC ERLN HSD17B4 NDUFC2 TMEM176B GDI2 HMGCS1 ADH1A MRPL9 DCTN3 GLUD1 DYRK4 NONO LZIC ROBO1 SWI5 PELO ZNHIT3 DMAP1 TRAPPC3 TRMT112 ABCC6 SUMO3 ATP5PD FBXO7 NAE1 MRPL52 MCRIP1 ZMAT2 EIF2AK1 ATP5MG GLMP CDC26 JAGN1 DHRS7 PRG4 HAUS1 MLF2 ECI2 SEC13 NDUFS2 SSR2 ERH ASS1 DMAC1 IL1RAP HMGN3 APOC2 TSEN34 RBP1 GAS2 DERA VKORC1 PDZK1 COPS2 COL5A2 MZT2A RPL10A ARL1 MORF4L1 UPK3A SRPK1 RUVBL2 SLC7A2 CMTM3 TRAPPC6A NUDT5 THOC7 UROD NEDD8 DCTPP1 BTF3 AIG1 MRPS14 REEP3 MRPS18C TMEM150A MRPS28 NDUFAB1 FADS2 GPX3 COPE STRAP CD7 ASGR1 DPY30 CKS1B APOC3 HAX1 PHF5A CISD1 SCARB1 H2AZ1 CCT3 AGXT FBL GRHPR H2AJ SEC11A CKLF ZNF770 ALDH7A1 LSM3 FKBP1B RPL18A NDUFS3 ATIC OSTC TFPI RPS26 NUTF2 HDLBP GSTZ1 CD99 AGXT2 KLHDC2 MRPL42 DDT SUPT4H1 MAGED2 SOD1 RBM3 ITIH1 LIPC RBP4 CIAPIN1 MPG FKBP4 ACOT13 MESD SNF8 TF COMMD6 MRPL32 LAMTOR2 HSD17B8 ETFB PDHB ACTR10 MRPL28 MRPL10 NDUFB10 CIAO2A SLC35B1 FUCA2 SPCS1 MRPS18A BRK1 COX6C SLC38A4 CIRBP PRELID1 LSM8 CPS1 TALDO1 SERPINA7 MRPL40 SPP2 EXOSC4 SNU13 APH1A SNRPB ALDH9A1 ITIH3 KXD1 YIF1A LRRC28 BRIX1 BEX4 CCDC124 MRPL4 MRPL19 EXOSC7 RPL24 GSTM3 WDR83OS ANG HYAL1 POP4 PON3 APOE IGF2BP1 PLPPR1 PDZD11 ATP6V1G1 PAFAH1B3 UBE2N ALB DRG1 PLA2G12B CPQ NOP10 UFC1 SERPINA6 RTRAF RPP25L SERPIND1 PDAP1 C1QBP SMAP1 RAB13 CADM1 FH NOB1 TCP1 ENPP1 MSMO1 MRPL36 ALG5 AGMO TMEM14C EIF3F MXRA8 LOXL4 FURIN CPB2 TXNDC12 EIF4E2 SPAG7 AK2 GPC3 BCAP31 MPC2 IPO5 HEBP1 UQCRH FTL SLC39A14 ANAPC13 NDUFA8 RNASET2 GPAM POLR2F ILF2 AKR1D1 SDSL H2AZ2 CDK4 EPHX2 SKP1 VDAC3 SPCS2 BLVRB POLR2I SELENBP1 SEPTIN11 PLEKHJ1 SCD S100A4 PCOLCE CLDN6 ELOVL2 BHMT2 BOLA3 DYNLL1 NOSIP MT1E SYNGR1 MIEN1 RGN RPL22 GC SUMO2 AASDHPPT HYAL2 ESD COMMD8 NR5A2 PSMA2 YEATS4 TMA16 POLR2C AP2M1 HMGA1 ARL3 MASP2 TRAP1 COL2A1 MED31 ATP5F1A TUBB SMS MANF PPIC UQCC2 ERG28 LYPLA2 RPAIN NAP1L1 TCEAL4 COA5 FGA HIGD2A MED11 TMEM97 EMC3 HSPD1 MAP1LC3A DYM XRN2 AK4 ABRAXAS1 ROMO1 NPM1 FGG NDUFAF8 RPS16 RPS5 HNRNPC POLR2J RTL8B PFN1 HDDC3 SNRPC TM7SF2 GLB1 BDH1 PSMA7 CFL2 IKBIP PTGR1 SERPINF2 HSD17B2 TIMM8B ALG3 PCBP2 MYDGF ANP32B SULT1A1 NDUFB2 PYURF NDUFB8 ERCC1 EMC4 STEAP1 EMC6 ENY2 POLD2 SPRYD4 SSR1 POLR2E TBCA CALU AHSA1 COPS3 IQGAP2 RPL27 RIDA TCEA1 MT1X G3BP2 EIF3H PSMD6 NDUFV1 F2 CHMP5 NTHL1 ALDH6A1 SMIM19 HPN PMVK SLC25A39 COX7A2L GLYATL1 USE1 BHMT SMC3 GMPR2 HNRNPH2 ERGIC2 TOMM7 PARK7 KLKB1 TMEM14A VPS25 ELL2 BNIP3 PSMC2 CRYL1 PSMB7 MRPS35 ISYNA1 GCSH PHB2 SLIRP TMED3 ECHS1 NUCLEOLIN HIKESHI ZNHIT1 LYRM4 TMED1 CNIH1 PBLD ETHE1 SRP9 MACROH2A2 SORD GLO1 FKBP1A NDUFS6 TST RACK1 FBXO17 RPL36AL NIFK GLDC GGH NUDT16L1 TMEM208 RPS14 CCDC90B PMPCB RPS27A LEPR SLC38A3 PEG10 PLD3 ATP6V0B RARRES2 VBP1 MFAP1 HINT1 GEMIN7 MBL2 OTUB1 TMEM126A ITPA SH3BGRL MPDU1 HSPA8 VPS51 LDHB ECHDC1 MCRIP2 PPP4C HGD N4BP2 CPVL TPM3 PGAM1 MT1F NPC2 TSPAN7 CIDEB SDC2 IGBP1 C1D APEH ELOVL5 CUTA ADGRG6 TRAPPC2L PTGES3 MT1HL1 PON1 ACADM MRPL51 KDELR1 PBDC1 BTF3L4 MAOB ARSL PPA1 KDM5B APOB PSMC6 SGIP1 MRPL46 ANXA7 HACD2 DCXR TXNL4A POMP C19orf53 ZFR LAMTOR5 SIGMAR1 ERP44 RPL9 TAF9 GCA MRPL20 PSMD3 PIGH LIN7A SGMS1 SLC43A1 PRDX2 PSMC3 REX1BD OCIAD1 RPL3 NDUFB6 DHRS3 MRPL22 PSMC4 EEF1D SMOC1 PLGLB1 AIMP1 VPS29 CD320 AMDHD1 SF3B5 ZCRB1 PCNP ATP5MC1 KDELR2 EIF3G RABAC1 MFGE8 YIPF3 ATP5PF TATDN1 PIN4 FAM162A UBE2L6 SERBP1 SSR4 MRPL3 PRMT1 MRPL58 PHGDH ALG8 FABP5 RANBP1 SERPINA5 HDHD2 DLK1 RPS7 OLFML3 CFI TTR HABP2 NDUFV3 SURF1 CDO1 C12orf57 NOP58 NASP LDHA CKS2 CLNS1A EIF3D YIPF6 TMEM179B PPM1G TMPO STAT1 NIPSNAP3A AP3S1 FAHD2A STMP1 SAT2 ZCCHC9 BDH2 DNAJC15 ITGAE C5 MFAP2 IGFBP1 EIF3L ARL5B MRPL54 TMED2 NUBP2 STMN1 MDH2 BEX1 CASP3 EMG1 PF4 BCCIP TUBA1B TMEM219 SMIM7 GCHFR RNF181 RPA3 KLB IGFBP2 H2BC5 FABP1 FAU EIF1B FCGRT ACAA1 DPM3 YWHAQ COX5A TPRKB MRPS34 CALCOCO2 ISOC2 TMX2 PSMB3 SIL1 AGA TIMM17A ACSL4 SQLE RPL14 RSL24D1 EPHX1 TECR MGST2 DPH5 A2M RPL7A SNX3 ATRAID SNRNP40 GNAI3 ELOVL6 GLRX LRPAP1 HACD3 UBE2C DPYS UQCR11 RPS23 TCEAL8 HPD SDHC NRBP1 HSD17B11 TRPM4 RAB4A PGRMC2 EMC2 SEPTIN7 ALDOB UQCRC2 PROC TXN2 SEC63 MTX1 RPS2 TMEM106C SERINC5 CD302 NDUFS8 EIF2A CCT2 PON2 UGT2B4 GOLGA7 LTA4H TBL1X TMEM64 HINT2 PTRHD1 PRAP1 CCNH HMGCS2 RBP2 UXS1 AAMP OST4 SESN3 ZNF428 ACADS GPX4 SLC25A13 PIGT NUDCD2 EIF6 MED28 EBP MSRB2 PAICS WDR18 TMEM82 MEST PALMD C8B PGM1 ARL14EP ACP2 GPAA1 GAL3ST1 SLCO1B1 GTF3A H1-2 GALT GLUL ATP5PB MAGEH1 CBX5 TIPRL MRPS23 IGF2 FGL1 COMT HIGD1A TMEM86B ANP32A ARL6IP4 MRPL21 GHITM NDUFV2 NAA10 LEAP2 KPNA2
Column: EMS151900-supplement-Figure_2_Source_Data.xlsx-Chol_pairwise_DEG-Unnamed_24

Genes (274): TSPAN15 SCD5 ITGB4 SOX9 PURA BCO2 NAMPT PLCG2 EPHB6 CSF1 PDZK1IP1 STAT6 DDR1 MVP LITAF EEIG1 NICOL1 PLEC DOCK5 KRT23 TACSTD2 TGFB2 TMEM63A CTSS RDH13 SAA1 TSPO CLDN7 GSR ESRRA LIMCH1 GBP2 MLXIP SPINT1 SLC25A29 MUC6 B3GALT5 CRP C6orf132 FADS3 DEFB1 SH2D3A THBS1 C6 TACC1 ARRDC2 BACE2 RASD1 APCS CXCL3 SMIM22 HES4 CASP4 ITGA3 SEMA6A NFIA TXNIP UGCG RBM6 NRBP2 HOMER2 CRIM1 RHEX LTBP4 INF2 CHCHD10 APOL6 NIBAN2 CLDN3 SCTR PER1 CRIP2 RNF213 ABCB1 MUC20 CCL28 BICDL2 RIC3 IER5L SLC5A1 HLA-DRB1 CLIC6 NCOA7 PRKCA CITED4 CXCL8 MMP15 MEIS2 SLCO3A1 PHLDA2 CEBPD PLK3 CXCL2 NR2F2 SEL1L3 TNFAIP2 ABHD2 S100A6 SYNPO ITGB8 TM4SF1 DDIT4 RAB11FIP1 UNC13D SCNN1A CDKN1A GABRP CXCL6 ELK4 NFKBIZ RASEF TNFSF14 AHNAK NPAS2 UBALD2 GPX2 EFNA5 HDAC7 ZBTB7A CXCL1 CAV2 NOL3 VTCN1 PPP1R13L C12orf75 ANKRD36C TMPRSS2 AQP1 TRIM47 TRIM22 PLPP2 PLSCR1 SLC34A2 CCL2 ANXA8L1 LAD1 ABCA2 IRF3 MAGI1 LLGL2 AREG PLXNB2 CXCL5 FLNA RUNX1 ABCC3 GAS6 IER3 CHST4 SPP1 ASPHD1 CD81 TOB1 MT-ND6 C1S TMC4 PIGR LENG8 CLDN4 CFTR ACSS1 CLDN10 C6orf141 NFIB NTN4 PIM3 PILRB LGALS4 TRIOBP ELF3 LGALS3 MCAM CES1 ALKAL2 HIP1R VNN1 IFI16 SHROOM3 PLLP SLPI FGGY ONECUT2 C1R PDGFD VSIG2 LMO4 PRSS8 NNMT SFTA2 CLMN TRPV6 TC2N DGKH AGRN CAPN2 SEMA3E HLA-B MLPH YBX3 MYO10 SLC4A4 CRYAB MYRF FOSB VCAN RETREG1 TRIM56 PMEPA1 LIPH MGLL NCK2 DPYSL2 SEZ6L2 MT-ATP8 ANPEP IGFBP7 MMP14 SPNS2 SOD2 SLC4A7 MTCL1 XRRA1 FLRT2 ST14 NFIX PPP1R15A SAA2 TINAGL1 ANXA8 EHF ARL4C TLE4 MACC1 GALNT3 ODF2L LYZ IL18 PRSS22 CCN1 CYP3A5 ZG16B TIMP2 IQGAP1 WFDC2 NENF KRT7 ITGA2 CEBPB HLA-DQB1 KCNJ16 SLC16A7 MMP7 LCN2 TMC5 LYPD6B RAP1GAP FGFR1 LAMC2 WLS AAK1 USH1C BIRC3 NCAM1 KLF9 PKHD1 SCRN1 NFIC CCDC9B TMEM54 TYMP SLFN13 KLF5 THSD4 CTBP2
Column: EMS151900-supplement-Figure_2_Source_Data.xlsx-Chol_pairwise_DEG-Unnamed_30

Genes (98): NPDC1 TFPI2 CLEC1B DUSP1 TEK F2R FTL VAMP8 BRI3 IGFBP4 CALM1 BEX1 POLR2L MARCKSL1 SRSF9 YBX1 EMCN ACKR3 KHDRBS1 MARCKS RASIP1 HES1 DDIT4 GMFG MAF CLDN5 ANXA2 GPX1 STMN1 SOX18 NRP2 CAVIN2 FEZ1 YWHAH PRCP GNB2 KDR NPL CDH5 FLT1 ANGPTL4 GLRX5 PTOV1 RAC1 MYCT1 SERPINA1 HIBCH ATP5F1D PLVAP TSPAN7 APOA2 NENF RAMP2 TM4SF18 COTL1 HHEX PFN1 LYVE1 AP2S1 SRM H1-10 PCBP1 PTMS SERF2 CLEC4M TM4SF1 MRC1 CHCHD10 SH3BGRL3 IGFBP2 FCN3 S100A16 MT-CO2 PLAAT3 KANK3 ACP5 LDB2 CAV1 HINT1 AP1S2 OIT3 DAB2 FGF23 SNX2 FKBP1A VAMP5 NHERF2 CRHBP TMSB10 PIM3 GNG11 NTS TIE1 ACKR5 STAB2 CD14 EGFL7 GIMAP4
Column: EMS151900-supplement-Figure_2_Source_Data.xlsx-Stellate_stage-specific_DEG-Global_stage-specific_DEG_analyses

Paper: PMC7617064 (part 7 of 20)
